Gene lists read by software from the paper's tables and supplementary files (Rummagene). Names were converted to human gene symbols, whatever the organism studied; row order is not kept.

Genes (1495): AAK1, AAMP, ABCE1, ABCG1, ABHD17C, ABHD18, ABHD2, ABI1, ABTB2, ACAA1, ACHE, ACOT2, ACOX1, ACP3, ACSL4, ACTA2, ACTC1, ACTN2, ACTN4, ACTR2, ACVR1B, ADAM12, ADAMTSL5, ADAP2, ADAT1, ADGRF5, ADGRG2, ADIPOR1, AGER, AGO2, AGO3, AGO4, AGPAT1, AGPAT3, AIFM1, AKR1C2, AKR1E2, ALDH3A1, ALG3, ALOX12, AMBN, AMBP, AMD1, AMMECR1L, AMPH, ANAPC7, ANGPTL5, ANKRD13B, ANKRD2, ANKRD46, ANP32A, ANP32E, AP1M1, AP1S2, AP2B1, AP2S1, APH1A, API5, APMAP, APP, APPBP2, AQP12B, AQP5, ARAF, ARB2A, AREG, ARF1, ARF4, ARF5, ARFIP2, ARGLU1, ARHGAP15, ARHGAP36, ARHGEF33, ARHGEF7, ARL14EPL, ARL17B, ARL8A, ARNT2, ARPC1A, ARPC2, ARPC4, ARSL, AS3MT, ASAH1, ASAP2, ASB7, ASCL1, ASF1A, ASH2L, ASIC1, ASPHD2, ASTN2, ASXL2, ATCAY, ATF2, ATF7, ATG12, ATG16L1, ATG5, ATL1, ATP11C, ATP1B1, ATP2B1, ATP2B2, ATP5F1D, ATP6V0A1, ATP6V0B, ATP6V0C, ATP6V0D1, ATP6V1E1, ATP8A2, ATRAID, ATRNL1, AZIN1, B3GNT4, B4GALT5, B4GALT7, BAP1, BATF, BCAP31, BCAS3, BET1, BFAR, BICDL2, BMP10, BMP2, BMPR1A, BNIP1, BRS3, BRSK2, BSPRY, BTK, C12orf57, C17orf107, C1QL3, C1R, C20orf202, C4BPB, C5orf24, C8orf48, C8orf58, CA10, CABP1, CACNA2D3, CACNB3, CACNG8, CADM3, CADPS, CALCRL, CALHM1, CALHM6, CALM1, CALM2, CALM3, CAMK2A, CAMK2G, CAMKV, CAPRIN2, CAPZA2, CATSPER2, CBFA2T2, CBX1, CBX5, CCDC198, CCDC68, CCDC9B, CCNC, CCNE1, CCNL1, CCNY, CCSER1, CCT3, CCT8, CD1B, CD47, CD79A, CDC23, CDC25A, CDC27, CDC40, CDC42SE2, CDH2, CDH20, CDH6, CDH8, CDK1, CDK11B, CDK17, CDK18, CDK2AP2, CDK5R1, CDK6, CDK8, CDKN1A, CDKN1C, CDS2, CELA3A, CELF1, CELF3, CELF4, CEPT1, CERT1, CFAP263, CFLAR, CGB7, CHMP4B, CHRAC1, CHRM4, CHTOP, CIMIP2A, CLASRP, CLCN4, CLDN16, CLEC18B, CLIP3, CLN5, CLPP, CLPTM1, CLTC, CMAS, CNBP, CNGA3, CNIH2, CNN2, CNOT2, CNOT4, CNOT6L, CNOT8, CNOT9, CNTNAP2, CNTNAP5, COP1, COPS2, COPS3, COPS5, COPZ2, COQ2, CORO1A, CORO1C, CPEB1, CPEB4, CPNE8, CPSF2, CPSF3, CPSF4, CRADD, CREB1, CRK, CRMP1, CRTC1, CSN2, CSNK1G1, CSNK1G2, CSNK1G3, CSNK2A1, CSNK2B, CST2, CST4, CSTF2, CSTF3, CT45A5, CT47B1, CTBP1, CTDSPL2, CTNNA1, CTNNA3, CTR9, CTSC, CTSO, CWC15, CYFIP2, CYP46A1, CYP4B1, CYRIB, CYS1, CYTH2, DACH2, DAZAP1, DCAF10, DCAF7, DCC, DCLK2, DCPS, DCTN2, DCUN1D1, DDB1, DDO, DDX23, DDX6, DEDD, DEF6, DENND10, DGCR8, DGKB, DHRS4L2, DHX30, DHX40, DHX9, DIABLO, DIP2C, DLG3, DLL4, DMRT1, DMRT3, DMRTA1, DNAH14, DNAJA2, DNAJB14, DNAJC28, DNAJC7, DPF1, DPF2, DPP10, DPP6, DPYD, DPYSL5, DR1, DRC4, DRG1, DRP2, DSCAML1, DSTN, DTNA, DYNC1LI2, DYNLL2, EARS2, EBF2, EBP, ECI2, EDEM2, EDNRA, EED, EEF1G, EHD1, EIF1, EIF1AX, EIF2S1, EIF2S2, EIF2S3, EIF3D, EIF3I, EIF3J, EIF3L, EIF4A2, EIF4A3, EIF4E, EIF4H, EIF5A, ELAVL4, ELOC, ELOVL5, EMC3, EMX1, EPHA6, EPHB1, EPHB2, EPHX3, ERG, ERH, ERP44, ESF1, ETF1, ETNK1, ETV5, EVI5L, EVX1, EWSR1, EXOC4, EXOSC8, EYA3, FAF2, FAM120C, FAM193A, FAM199X, FAM50A, FAM53B, FAR1, FBXL17, FBXL3, FBXO11, FBXO21, FBXO28, FBXO3, FBXO45, FBXW2, FCER2, FCGR3B, FCRL2, FERMT2, FEZ2, FGD4, FGF10, FGF16, FGF4, FGF7, FGF8, FKBP5, FKBP8, FMO5, FMR1, FOXB2, FOXD4, FOXG1, FOXL2, FSCN1, FSHB, FST, FSTL5, FTO, FTSJ1, FXR1, FXR2, FZR1, G3BP2, G6PD, GAB1, GAB4, GABPA, GABPB1, GABRA1, GABRA5, GABRR1, GADD45G, GATAD2B, GBX2, GCAT, GCLM, GDF6, GFPT1, GGNBP2, GGT7, GGTLC2, GID8, GIGYF1, GINS2, GLOD4, GLRA2, GLS, GMEB1, GMEB2, GMPS, GNA11, GNA13, GNAI1, GNAI2, GNAQ, GNAT3, GNB1, GNB2, GNL1, GPC5, GPM6B, GPN2, GPR151, GPR83, GPT2, GRAMD2A, GRB7, GRIA3, GRID2, GRIK3, GRIK4, GRIN2D, GRM3, GRM5, GRM8, GSK3A, GSK3B, GSPT1, GSTA1, GSTA2, GTF2A1, GTPBP1, GTPBP2, GTPBP6, GUCY1B1, H2AC15, H2AC4, H2BC12, H2BC14, H2BC26, H2BC3, H2BC5, H3-4, H3-7, H3C6, H3C8, H4C12, HAGHL, HAP1, HAS2, HCAR2, HCFC2, HDAC1, HDAC2, HDAC3, HDAC4, HDAC8, HDLBP, HECTD2, HERC4, HIF1AN, HLA-DRA, HLF, HMBOX1, HMG20A, HMGA1, HMGB1, HMGCR, HNRNPA0, HNRNPD, HNRNPF, HNRNPH3, HNRNPM, HNRNPR, HPCA, HPCAL1, HPSE2, HS6ST2, HSD17B10, HSD17B11, HSPA12A, HSPD1, HSPE1-MOB4, HTR3A, HTR3E, IBA57, IBTK, ICMT, ID1, IFIT1, IFNG, IGF2BP1, IGF2BP2, IGF2BP3, IGFBP3, IGFLR1, IGLL5, IKZF1, IKZF4, IL10RB, IL17B, IL17C, IL1RAPL1, IL1RAPL2, IL27, IL2RG, IL32, IL7R, ILKAP, IMMP2L, ING5, INSL6, INTS1, INTS6, IP6K1, IPPK, IQCJ-SCHIP1, IQSEC2, IRF1, IRF2, IRF4, IRX6, ISM2, ITCH, ITFG1, ITFG2, ITGA3, ITGB1BP2, ITGB8, ITM2B, IZUMO1, JAK1, JAKMIP1, JARID2, JKAMP, JMJD4, KANSL1, KAT2A, KAT2B, KATNA1, KBTBD2, KCNAB2, KCNB1, KCNB2, KCND3, KCNIP4, KCNK12, KCNMB4, KCNN1, KCNN3, KCNT2, KCTD10, KDM1A, KDM2A, KDM5C, KHDRBS1, KIF18A, KIF21B, KIF25, KIF2A, KIF3A, KIRREL1, KLC1, KLF2, KLF3, KLF6, KLHDC10, KLHDC3, KLHL10, KLHL2, KLHL29, KLK3, KLKB1, KLLN, KMT5A, KPNA1, KPNA4, KPNA6, KPNB1, KRT26, KRT35, KRT40, KRT6B, KRT84, KRTAP10-7, KRTAP4-11, KRTAP4-6, KRTAP4-7, KRTAP4-8, LAMTOR1, LANCL1, LARGE1, LARP4, LAS1L, LASP1, LCE2C, LCK, LDB1, LDHC, LEO1, LGI1, LHFPL4, LHX6, LHX8, LIMK1, LIMS1, LIN54, LIN9, LINGO1, LIPH, LIPM, LMNA, LMO3, LMOD1, LMOD3, LMTK3, LPCAT3, LPGAT1, LPXN, LRCH1, LRMDA, LRRC3, LSM12, LSM14B, LSM6, LUC7L, LUC7L3, LYPD6B, LYPLA2, MACO1, MACROD2, MACROH2A1, MACROH2A2, MAFG, MAGED2, MAGI1, MAGI2, MAGOH, MALT1, MAN1A1, MAN1A2, MAOA, MAOB, MAP1S, MAP2K1, MAP2K2, MAP2K7, MAP3K3, MAP3K7, MAP7D1, MAPK14, MAPKAP1, MAPKAPK2, MAPRE3, MARCHF5, MARCHF9, MARVELD3, MAT2A, MAX, MBNL1, MBTD1, MBTPS2, MCM6, MCMBP, MCOLN3, MDM2, MED14, MED25, MED26, MED27, MEMO1, MEN1, METTL16, METTL3, METTL9, MGAT5, MIB2, MID1, MKNK2, MLEC, MLKL, MLLT1, MLXIP, MMADHC, MMP16, MMP17, MMP24, MOB4, MORF4L1, MORN2, MPDU1, MRAS, MRC1, MRGBP, MRPL19, MRPL20, MRTFB, MSI1, MTA2, MTF1, MTF2, MTFMT, MTM1, MTMR1, MTMR12, MTPN, MUSK, MYB, MYCBP, MYF6, MYLK4, MYO1D, MYRFL, NAA10, NAA15, NAA35, NAA50, NAAA, NAGK, NALF1, NAMPT, NANOS2, NAP1L1, NAT16, NAXE, NCF4, NCLN, NDRG2, NDUFB9, NEGR1, NEIL2, NEK7, NELL1, NF2, NFIX, NFYC, NGEF, NGLY1, NIPSNAP1, NIT1, NKX1-1, NME4, NME6, NMT1, NOL4, NONO, NOPCHAP1, NOVA2, NPHS2, NPNT, NPPC, NPTN, NR2C2, NR2E1, NR2F2, NR3C2, NR5A1, NRAS, NRBP1, NRF1, NRG3, NSG2, NTNG2, NUCB2, NUCKS1, NUDT21, NUMBL, NUP62CL, NUTF2, NXT1, OAT, OCIAD2, OGT, OLFM1, ONECUT2, OPA1, OPN5, OPRM1, OR10G8, OR10R2, OR10X1, OR11A1, OR11H1, OR13C2, OR1A1, OR2AG2, OR2B11, OR2C1, OR2F2, OR2T7, OR4A16, OR4A5, OR4C15, OR4C16, OR4C6, OR4K15, OR4K17, OR4K5, OR4L1, OR4N2, OR4N4, OR4Q3, OR4S1, OR4X2, OR51D1, OR51E1, OR51E2, OR51I1, OR51M1, OR51Q1, OR5AS1, OR5H6, OR5J2, OR5M1, OR5M9, OR6C3, OR6C74, OR6Y1, OR8H3, OR8U3, OR9G1, ORM2, OSBPL11, OTOP1, OTUB1, OTUD5, OTULIN, OTX2, OVCH2, P2RX5, P4HA1, PA2G4, PABPC5, PACSIN1, PAFAH1B1, PAFAH1B2, PAN3, PARD3, PARD3B, PARP2, PBX1, PCBP2, PCDH9, PCGF1, PCGF5, PCMT1, PCNA, PCYT1B, PDF, PDHA1, PDXK, PDYN, PDZD4, PEA15, PFDN1, PFKFB2, PHB1, PHF19, PHF5A, PHF6, PHF8, PHYHD1, PIK3CD, PINX1, PIP4K2B, PIP4K2C, PITPNA, PITPNC1, PIWIL4, PKDCC, PLA2G2C, PLAGL2, PLBD2, PLCB1, PLD4, PLEK2, PLEKHA2, PLEKHF2, PLK1, PLP1, PLPP1, PLPPR4, PLS3, PLSCR5, PLXNA3, PLXNA4, PLXNB3, POLD2, POLR2A, POLR2B, POLR2E, PON1, PON3, POT1, POTEH, POU2F1, POU2F2, PPIL6, PPM1A, PPP1CB, PPP1CC, PPP1R14C, PPP1R14D, PPP1R16B, PPP1R37, PPP1R8, PPP1R9B, PPP2CA, PPP2CB, PPP2R1A, PPP2R2A, PPP2R2C, PPP2R2D, PPP2R5A, PPP2R5B, PPP2R5D, PPP3CA, PPP4C, PPP5C, PPTC7, PQBP1, PRAF2, PRAME, PRAMEF10, PRAMEF2, PRB1, PRDM12, PRDM7, PRKAR1A, PRKCD, PRKCSH, PRKG1, PRKG2, PRKN, PRMT5, PROCA1, PROSER3, PRPF19, PRPF3, PRPF31, PRPF38A, PRPF39, PRPF8, PRPS1, PRPS2, PRRG3, PRSS1, PRSS55, PSEN1, PSG11, PSG5, PSMA3, PSMA4, PSMA5, PSMB10, PSMB2, PSMC1, PSMC2, PSMC3, PSMC5, PSMD11, PSMD3, PSMD4, PSME3, PTHLH, PTP4A2, PTPA, PTPN1, PTPN11, PTPN6, PTPRN2, PUF60, PUM1, QTRT2, RAB11A, RAB11FIP4, RAB14, RAB1B, RAB26, RAB30, RAB35, RAB3A, RAB4B, RAB6B, RAB7A, RACK1, RAD21, RAD23A, RAE1, RAF1, RALA, RALY, RALYL, RAN, RAP1A, RAP1B, RARA, RARG, RASD1, RASGEF1A, RASGRF1, RASGRP1, RASSF4, RBBP4, RBBP5, RBM10, RBM17, RBM25, RBM39, RBM4, RBM7, RBM8A, RBMX, RBPMS2, RBX1, RCC2, RCOR1, RDH10, RELB, RELCH, REPS2, RERE, RFX2, RFX4, RGL1, RGS19, RHBDD3, RHBDL2, RHEB, RIF1, RILP, RIMS2, RIT2, RMND5A, RMND5B, RNF13, RNF148, RNF167, RNF2, RNF220, RNF223, RNF41, RNPS1, ROBO2, ROCK2, RORB, RPL26, RPL27A, RPL30, RPL31, RPL5, RPS14, RPS18, RPS4X, RPS6KA2, RPS6KA3, RPS6KA4, RPS6KA5, RPS6KB1, RPS9, RPSA, RPUSD4, RRAGB, RRAGC, RRAS2, RRP7A, RSPRY1, RTF1, RUNDC3A, RUNX1T1, RUNX3, RUVBL1, RUVBL2, RXRA, S100A13, SALL3, SAMD4B, SATB2, SCAMP1, SCAPER, SCCPDH, SCD, SCML1, SCML2, SCN8A, SCRT2, SDSL, SEC11C, SEC14L1, SEC62, SELENOI, SEMA3A, SEMA3C, SEMA4D, SENP2, SENP3, SEPTIN11, SEPTIN7, SERINC5, SERPINB7, SERPINE2, SESN3, SESTD1, SETDB1, SEZ6, SF1, SF3A2, SF3A3, SF3B1, SF3B2, SF3B3, SF3B6, SGCD, SGIP1, SGMS1, SGPL1, SGTA, SH2D7, SHD, SHOC2, SHOX2, SIAH1, SINHCAF, SKA3, SKOR2, SKP1, SKP2, SLA2, SLC10A7, SLC14A1, SLC16A2, SLC1A2, SLC1A5, SLC1A6, SLC22A1, SLC22A16, SLC22A31, SLC25A11, SLC25A18, SLC25A5, SLC2A1, SLC2A13, SLC2A7, SLC34A1, SLC35A1, SLC35E1, SLC37A1, SLC38A1, SLC38A11, SLC38A5, SLC39A14, SLC39A9, SLC44A5, SLC48A1, SLC4A8, SLC6A14, SLC6A6, SLC71A1, SLC7A1, SLC9A6, SLC9A7, SLC9C2, SLMAP, SMAD1, SMAD2, SMAD4, SMAD5, SMARCA5, SMARCB1, SMARCE1, SMC1A, SMC3, SMCO2, SMNDC1, SMPD2, SMS, SMU1, SMURF1, SMYD3, SNAP25, SNAPC1, SNRNP40, SNRPB, SNRPD3, SNRPF, SNU13, SNX12, SNX27, SOCS7, SP2, SPATA18, SPATA6L, SPCS3, SPDL1, SPI1, SPIN1, SPMAP2, SPNS1, SPOP, SPRYD3, SPTB, SPTLC3, SRC, SREK1, SRF, SRFBP1, SRM, SRPK2, SRRT, SRSF1, SRSF11, SRSF4, SRSF9, SRXN1, SSRP1, SST, SSTR5, SSU72, SSX5, ST6GALNAC1, ST7, STAT3, STAT5A, STAT5B, STIP1, STK4, STON1, STRAP, STRBP, SUGCT, SUGP1, SULT1B1, SULT4A1, SUMF2, SUMO1, SUMO2, SUPT16H, SURF4, SUSD5, SUZ12, SVOP, SYK, SYN1, SYNGAP1, SYT1, SYT15, SYT7, TAF5, TAF7, TAFA1, TAPBPL, TARBP2, TAS2R3, TBCEL, TBL1X, TBL1Y, TCEA1, TCEAL4, TCOF1, TCP11, TDO2, TDRP, TENT4A, TENT4B, TENT5D, TFAP2C, TFAP4, TFCP2, TFDP1, TGFB2, TGFBR1, THRA, THUMPD2, TIA1, TIAL1, TIGD4, TIGD7, TIMP1, TIMP2, TIMP3, TLE1, TM4SF1, TM9SF3, TMED10, TMEM116, TMEM132D, TMEM139, TMEM164, TMEM178A, TMEM185B, TMEM186, TMEM204, TMEM255B, TMEM26, TMEM43, TMEM63B, TMUB2, TMX3, TNFRSF4, TNFRSF8, TNFSF13B, TNK1, TOMM40, TOP1, TOX4, TPSB2, TRA2B, TRABD2A, TRAF3IP3, TRAF4, TRAF6, TRAPPC4, TRIB2, TRIM17, TRIM2, TRIM26, TRIM33, TRIM5, TRIM51, TRIM6-TRIM34, TRIM9, TRIT1, TRMT61B, TRMT9B, TRPM3, TSEN2, TSPAN14, TSPAN7, TSSK1B, TTC7B, TUBA1B, TUBB, TUBB2A, TUBGCP3, TUSC2, TXNDC5, TYMS, TYW5, U2AF1, U2AF2, UBA2, UBA52, UBE2A, UBE2D3, UBE2I, UBE2M, UBE2N, UBE2QL1, UBE2R2, UBE2Z, UBL3, UBP1, UBQLN4, UCKL1, UFD1, UGT2A2, UGT2B10, UGT2B11, ULBP1, UNC5A, UNC5CL, UNK, UPF1, UPRT, USF2, USP11, USP14, USP22, USP27X, USP3, USP46, USP5, USP54, USP7, VARS1, VDAC3, VKORC1L1, VMP1, VNN1, VPS29, VPS35, VPS37D, VPS4A, VPS4B, VSTM1, VSTM4, WBP11, WDR13, WDR26, WDR46, WDR74, WDR82, WDTC1, WEE1, WNT3A, WNT9A, WSB2, WT1, WTAP, XPO1, XPO7, XRCC5, XRCC6, YAF2, YIPF7, YPEL1, YTHDF3, YWHAB, YWHAE, YWHAG, YWHAZ, ZAP70, ZBTB17, ZBTB2, ZBTB34, ZBTB35, ZBTB37, ZBTB44, ZCCHC24, ZDHHC17, ZDHHC9, ZER1, ZFR, ZFX, ZG16, ZIC4, ZMAT2, ZMYM2, ZMYM3, ZMYM4, ZNF146, ZNF200, ZNF254, ZNF362, ZNF367, ZNF385B, ZNF419, ZNF444, ZNF446, ZNF512, ZNF562, ZNF596, ZNF618, ZNF669, ZNF683, ZNF705G, ZNF706, ZNF711, ZPR1, ZSCAN5A, ZSCAN5C, ZSWIM6, ZUP1
Column: pone.0283985.s008.csv--gene; pone.0283985.s009.csv--gene
Caption: Control genes for mouse expression set analysis.(CSV)  Click here for additional data file

Genes (109): ACTL6A, ACTL6B, ADCY1, AKT1, AKT3, ALDH2, ALDH6A1, ALDH9A1, ARF6, ARL6IP5, ATP1A1, ATP1A3, AUTS2, CDC42, CHP1, CHRNA6, CLIC4, COX6C, CRYAB, CSAD, CSNK1A1, CSNK1D, CSNK1E, DLG1, DLG2, DLG4, DNM1, DNM2, DNM3, DUSP10, EPS8, FADS1, FADS2, FGFR1, FGFR2, FGFR3, FOXO3, FSTL3, GABBR1, GAD1, GAD2, GPC6, GRIN1, HOMER1, HOMER2, HOMER3, IGF1R, IRS4, ITGB1, ITGB2, ITGB5, KCNMA1, KCNQ2, KCNQ5, MAP4K5, MAPK1, MAPK10, MAPK8, MAPK9, MARK1, MARK2, MARK4, NCAM1, NCAM2, NHERF1, NHERF2, NPY, PBRM1, PCSK2, PDPK1, PER1, PER2, PIK3CA, PIK3R1, PPIA, PRKACA, PRKACB, PRKAR2A, PRKAR2B, PTEN, RAB3C, RAC1, RAC2, RFNG, RHEBL1, RHOA, SDC1, SDC2, SDC4, SGK1, SLC18A2, SLC32A1, SMARCA2, SMARCA4, SMARCC1, SMARCD1, SMARCD2, SMARCD3, SREBF1, SREBF2, STX1A, STX1B, STX2, STX3, STXBP1, SYN2, TAOK1, TH, TPH2
Column: pone.0283985.s002.docx-0-Gene
Caption: 4 hours after intraperitoneal injection of 1.8 g/kg of ethanol versus saline control [36] (**S1 Table**)  The genes in the expression set (n = 109 genes), with annotation indicating which were present in gnomAD (108), which were present in the invertebrate set (108), and which were present in the human GOI set (1).(DOCX)  Click here for additional data file

Genes (357): ABCG2, ACAA2, ACADM, ACADSB, ACSL5, ACSS1, ACSS2, ACTL6A, ACTL6B, ADCY1, ADH1A, ADH1B, ADH1C, AKT1, AKT2, AKT3, ALDH16A1, ALDH18A1, ALDH1A1, ALDH1A2, ALDH1A3, ALDH1B1, ALDH1L1, ALDH1L2, ALDH2, ALDH3A1, ALDH3A2, ALDH3B1, ALDH3B2, ALDH4A1, ALDH5A1, ALDH6A1, ALDH7A1, ALDH8A1, ALDH9A1, ALK, ARF6, ARFIP1, ARFIP2, ARID1A, ARID1B, ARID2, ARL6IP5, ATP12A, ATP1A1, ATP1A2, ATP1A3, ATP1A4, ATP4A, AUTS2, BBS1, BMAL1, BMAL2, BRD7, BRD9, CASK, CBS, CD180, CDC42, CHAT, CHP1, CHP2, CHRNA1, CHRNA2, CHRNA3, CHRNA4, CHRNA6, CHRNB2, CHRNB4, CLIC1, CLIC2, CLIC3, CLIC4, CLIC5, CLIC6, COX6C, CPT1B, CRYAA, CRYAB, CSAD, CSNK1A1, CSNK1D, CSNK1E, CTBP1, CTBP2, CTSH, CTSK, CTSL, CTSS, CTSV, DBH, DDC, DGKQ, DLG1, DLG2, DLG3, DLG4, DNM1, DNM2, DNM3, DPF1, DPF2, DPF3, DRD1, DRD5, DUSP10, EGFR, EI24, EPS8, EPS8L1, EPS8L2, EPS8L3, ERBB2, ERBB3, ERBB4, FADS1, FADS2, FADS3, FBRSL1, FGFR1, FGFR2, FGFR3, FGFR4, FOXO1, FOXO3, FOXO4, FOXO6, FST, FSTL3, GABBR1, GAD1, GAD2, GADL1, GFI1, GFI1B, GPC1, GPC2, GPC3, GPC4, GPC5, GPC6, GPR21, GPR52, GPR84, GRIN1, GUCY1B1, HADHA, HDC, HNF4A, HNF4G, HOMER1, HOMER2, HOMER3, HPGD, IGF1R, INSR, INSRR, IRAK1, IRAK2, IRAK3, IRAK4, IRS1, IRS2, IRS4, ITGB1, ITGB2, ITGB3, ITGB5, ITGB7, KCNMA1, KCNQ1, KCNQ2, KCNQ3, KCNQ4, KCNQ5, KCNU1, LFNG, LMO1, LMO2, LMO3, LTK, MADD, MAP4K1, MAP4K2, MAP4K3, MAP4K5, MAPK1, MAPK10, MAPK3, MAPK8, MAPK9, MARK1, MARK2, MARK3, MARK4, ME1, ME2, ME3, MEF2A, MEF2C, MEF2D, MFNG, MOXD1, MTNR1A, MTNR1B, MYD88, MYL1, MYL3, MYL4, MYL6, MYL6B, NALCN, NAT10, NCAM1, NCAM2, NFKB1, NFKB2, NFKBIA, NFKBIB, NHERF1, NHERF2, NOS1, NOS2, NOS3, NPY, NPY1R, NPY2R, NPY4R, NR1D1, NR1D2, NR2E1, NR2E3, PAH, PBRM1, PCSK2, PDPK1, PER1, PER2, PER3, PHF10, PIK3CA, PIK3CB, PIK3CD, PIK3CG, PIK3R1, PIK3R2, PIK3R3, PPARA, PPARD, PPARG, PPIA, PPIF, PPM1A, PPM1G, PRAF2, PRKACA, PRKACB, PRKACG, PRKAR2A, PRKAR2B, PRKCE, PRKCH, PSMD1, PTEN, RAB3A, RAB3B, RAB3C, RAB3D, RAC1, RAC2, RAC3, REL, RELA, RELB, RFNG, RHBDL1, RHBDL2, RHBDL3, RHEB, RHEBL1, RHOA, RHOB, RHOC, RPS6KB1, RPS6KB2, RSU1, SCAP, SDC1, SDC2, SDC3, SDC4, SGK1, SGK2, SIRT1, SIRT3, SLC18A1, SLC18A2, SLC18A3, SLC32A1, SLC6A2, SLC6A3, SMARCA2, SMARCA4, SMARCC1, SMARCC2, SMARCD1, SMARCD2, SMARCD3, SMARCE1, SREBF1, SREBF2, STX1A, STX1B, STX2, STX3, STX4, STXBP1, STXBP2, STXBP3, SYN1, SYN2, SYN3, TAF4, TAF4B, TAOK1, TAOK2, TAOK3, TBX20, TH, TIMELESS, TLR1, TLR10, TLR2, TLR3, TLR4, TLR5, TLR6, TLR7, TLR8, TLR9, TPH1, TPH2, TRPV1, TRPV2, TRPV3, TRPV4, TRPV5, TRPV6, TSPO, TSPO2, UGDH, UNC13A, UNC13B, UNC13C, UNC79, UNC80, XRCC5
Column: pone.0283985.s003.docx-0-Gene
Caption: for which manipulation in invertebrate model organisms results in altered ethanol response phenotypes [52] (**S2 Table**)  The list of invertebrate genes (n = 358 genes) with annotation indicating which were present in gnomAD (353), which were present in the expression set (108), and which were present in the human GOI set (11).(DOCX)  Click here for additional data file

Genes (138): ACAA1, ACP3, AGER, AKR1E2, ALDH3A1, ALDH9A1, ALG3, AMBN, AMBP, APMAP, ASXL2, ATP1B1, AZIN1, C4BPB, CADM3, CATSPER2, CCDC68, CCNE1, CD47, CDH20, CFAP263, CNGA3, COPZ2, CORO1C, CTSO, CYP4B1, DNAH14, DNAJB14, DYNC1LI2, ECI2, EPHX3, ETNK1, EXOSC8, FAM193A, FCER2, FCRL2, FMO5, GABRR1, GCAT, GLOD4, GRM3, HAP1, HMG20A, HSD17B11, HTR3E, IKZF1, IL10RB, IL2RG, KANSL1, KCNB1, KCND3, KCNN3, KIF25, KLHL29, KMT5A, KRT26, LDHC, LIPH, LSM14B, LYPLA2, MAP2K2, METTL16, MORF4L1, MPDU1, MRTFB, MYLK4, MYRFL, NAGK, NAXE, NME6, NPHS2, NUP62CL, OCIAD2, OPN5, OTOP1, OVCH2, P2RX5, PHYHD1, PLD4, PLEK2, PON1, PON3, POTEH, PPIL6, PPP1R14D, PRDM7, PROSER3, PSEN1, PSMA3, PSMB10, PTPA, QTRT2, RASSF4, RHBDL2, RILP, RMND5B, RPL5, SDSL, SEC62, SERPINE2, SGTA, SKA3, SLC14A1, SLC22A1, SLC22A16, SLC22A31, SLC25A18, SLC2A7, SLC34A1, SLC35A1, SLC38A11, SMCO2, SMPD2, SNAPC1, SNRNP40, SOCS7, SPATA18, SPDL1, SYT15, TAPBPL, TCEA1, TDO2, TFAP4, TGFB2, TMEM116, TMEM255B, TMEM43, TNFRSF4, TRIM2, TXNDC5, TYW5, UCKL1, UNC5CL, USF2, VSTM1, WT1, ZBTB44, ZSWIM6
Column: pone.0283985.s007.csv--gene
Caption: PFC brain expression hub GOI, and 3,719 for altered ethanol response invertebrate GOI, respectively. **S6**  Control genes for GOI analysis.(CSV)  Click here for additional data file

Paper: PMC10128939
